Paper: PMC6959367
Gene lists read by software from the paper's tables and supplementary files (Rummagene). Names were converted to human gene symbols, whatever the organism studied; row order is not kept.

Column: 41598_2019_57108_MOESM6_ESM.xlsx-Tabelle1-Table_S5_Genes_from_module_I_are_shown_with_logarithmic_fold_change_and_logarithmic_p-value_for_the_indicated_contrasts
Caption: were recruited immediately after hospitalization. In addition, healthy subjects were recruited (Tables 1 and **S1**)  Table S1
Genes (119): ABHD6, ABL2, ACR, ACTRT2, ADORA3, ADPRH, ALKAL1, AMH, APCS, AVPR1A, BAG5, BCDIN3D, BCL7B, BCL9, CCDC43, CCER2, CD1A, CDCA7, CEACAM5, CHN1, CLCF1, CLTCL1, COLQ, CPSF6, CRYBB2, CRYM, CSF1, DACH2, DHFR, DNASE1L3, E2F1, EIF3I, EPN2, ERI2, FKBP14, GALNT11, GREM2, GRPR, GSTA5, HNF4A, HPDL, IGFALS, IL36B, INPP5J, INSM2, KBTBD4, KIR2DS2, KIR2DS3, LEFTY2, LGALS13, LRATD2, LYSMD4, MAGEB17, MAPDA, MARCHF1, MCC, MED31, MFAP3, MKI67, MUC1, NCR2, NFIA, NR4A3, NUDT3, PAQR3, PDK4, PGRMC2, PHF3, PIK3R6, PMVK, PNMA6A, POLE3, PRPSAP1, RASGEF1B, RASGRF2, RAX2, RBBP6, RGS1, RNF144A, RNF223, RPS26, SAA2, SHE, SLC25A2, SLC25A33, SLFN11, SLITRK5, SMIM24, SPAG4, SPICE1, SRD5A2, SSMEM1, STRC, TAC3, TCAP, TEX44, THUMPD3, TIGD7, TMEM11, TMEM44, TRAF3, TRAPPC13, TSN, TSPYL5, TTBK1, TTC9C, UNC5A, UROS, WNK3, WNT8B, YWHAG, ZFR2, ZFYVE21, ZHX2, ZNF154, ZNF24, ZNF7, ZNF74, ZYG11A
